Paper: PMC5702361
Source: Rummagene, which extracts columns of genes from supplementary tables. Genes are given as human symbols even where the study used another organism, and not in the table's order.

Column: DataSheet1.XLSX-SuppTable1_Exocarta-Gene
Caption: able to build a protein-protein interaction network showed in Figure 5 and Supplementary Table **7**  KEGG pathways (http://www.genome.jp/kegg/) enriched in the dataset of the top 100 proteins identified in exosomes preparations according to the Exocarta database  Click here for additional data file
Genes (97): A2M, ACLY, ACTB, ACTG1, ACTN4, AHCY, ALB, ALDOA, ANXA1, ANXA11, ANXA2, ANXA4, ANXA5, ANXA6, ARF1, ATP1A1, BSG, CCT2, CCT3, CCT5, CD63, CD81, CD9, CDC42, CFL1, CLIC1, CLTC, EEF1A1, EEF2, EHD4, ENO1, EZR, FASN, FLNA, FLOT1, FN1, GAPDH, GDI2, GNAI2, GNAS, GNB1, GNB2, GSN, HSP90AA1, HSP90AB1, HSPA1A, HSPA5, HSPA8, ITGA6, ITGB1, KPNB1, LAMP2, LDHA, LDHB, LGALS3BP, MFGE8, MSN, PDCD6IP, PFN1, PGK1, PKM, PPIA, PRDX1, PRDX2, PTGFRN, RAB14, RAB1A, RAB5A, RAB5B, RAB5C, RAB7A, RAB8A, RAC1, RAN, RAP1B, RHOA, SDCBP, SLC16A1, SLC3A2, STOM, TCP1, TFRC, THBS1, TKT, TPI1, TSG101, TUBA1A, TUBA1B, TUBA1C, UBA1, VCP, YWHAB, YWHAE, YWHAG, YWHAH, YWHAQ, YWHAZ

Column: DataSheet1.XLSX-Supp_Table3_Plasma_EVs-Gene_Symbol
Genes (303): A1BG, A2M, ABCA7, ACSM1, ACTA1, ACTA2, ACTB, ACTBL2, ACTC1, ACTG1, ACTG2, ACTN1, ACTN4, ACTR5, AFM, AGT, AHSG, ALB, ALPP, AMBP, ANGPTL4, ANPEP, ANXA5, APCS, APOA1, APOA2, APOA4, APOB, APOD, APOE, APOL1, ARG1, ATP1A1, ATP1A2, ATP1A3, ATP2A3, BCAM, BCHE, C1QB, C1QC, C1R, C1S, C3, C4A, C4B, C4BPA, C4BPB, C4B_2, C6, C8A, C8G, C9, CALML3, CALML5, CAPZA2, CAT, CCPG1, CD163L1, CD274, CD5L, CD63, CD81, CD9, CFB, CFH, CFHR1, CFHR3, CFL1, CIB2, CLIC1, CLTC, CLTCL1, CLU, COLEC10, CP, CPN2, CSTA, CSTB, DBI, DCD, DDX21, DNAH7, DNPEP, DSG1, DSP, EEF1A1, EEF1A2, EGFR, EIF2A, ENO1, EPCAM, EPHA1, EXOC4, F11R, F13A1, F2, FABP5, FASLG, FCGBP, FCN1, FCN2, FCN3, FGA, FGB, FGG, FLNA, FLNB, FLOT1, FLOT2, FN1, GAPDH, GC, GFAP, GP1BB, GRIN1, GRIPAP1, GSDMA, GSN, GYPA, H2AC1, H2AC11, H2AC12, H2AC13, H2AC14, H2AC15, H2AC16, H2AC17, H2AC18, H2AC19, H2AC20, H2AC21, H2AC25, H2AC4, H2AC6, H2AC7, H2AC8, H2AJ, H2AX, H2AZ1, H2AZ2, HBA1, HBA2, HBB, HBD, HBE1, HBG2, HCN3, HGS, HLA-A, HLA-DRA, HLA-E, HP, HPR, HPX, HRG, HRNR, HSPA1A, HSPA1B, HSPA1L, HSPA2, HSPA6, HSPA8, HSPB1, IGLL5, ILK, INTS11, ITGA2B, ITGB1, ITGB3, ITIH1, ITIH2, ITIH4, JCHAIN, KDM4D, KNG1, KRT1, KRT12, KRT13, KRT14, KRT15, KRT16, KRT17, KRT19, KRT24, KRT25, KRT26, KRT27, KRT28, KRT4, KRT6A, KRT6C, KRT7, KRT75, KRT76, KRT77, KRT79, KRT8, KRT80, LAMC1, LAMP2, LGALS3BP, LGALS7, LGALS7B, LIMS1, LPA, LRP1, LRP1B, LYZ, MASP1, MASP2, MBL2, MIF, MMRN1, MSH6, MSN, MYH1, MYH13, MYH2, MYH3, MYH4, MYH6, MYH7, MYH8, MYH9, NIN, NIPBL, OAZ3, ORM1, ORM2, PEBP1, PECAM1, PFN1, PIGR, PKM, PLG, PON1, POTEE, POTEF, POTEI, POTEJ, PPARG, PPIA, PRDX2, PRG4, PROS1, PRSS1, PRSS3, PSMC5, PZP, RARS1, RELN, RPS27A, S100A7, S100A8, SDCBP, SERPINA1, SERPINA3, SERPINC1, SERPINF2, SERPING1, SH3BGRL3, SHROOM3, SLC2A1, SLC4A1, SLPI, STOM, STX7, SYNE1, TF, TFRC, TGFB1, THBS1, TLN1, TLN2, TMEM201, TMF1, TMPRSS13, TP63, TPM3, TPM4, TSG101, TTN, TTR, TUBB, TUBB1, TUBB2A, TUBB2B, TUBB3, TUBB4A, TUBB4B, TUBB6, TUBB8, UBA52, UBB, UBC, VASP, VCL, VCP, VTN, VWF, YWHAZ, ZBTB38, ZNF177

Column: DataSheet1.XLSX-Supp_Table_5_Markers-Unnamed_0
Genes (5): CD63, CD81, CD82, CD9, HLA-C
